Source: Rummagene, which extracts columns of genes from supplementary tables. Genes are given as human symbols even where the study used another organism, and not in the table's order.

Genes (10): ATRX, TP53, IDH1, FUBP1, EGFR, PTEN, CIC, MUC16, TTN, NF1
Column: fmolb-08-727481.nxml--Gene
Caption: compared with high METTL7B cohort. These differential mutation rates were validated using our dataset (**Table 2**)  The most differential frequently mutated genesFUBP1TP53MUC16IDH1ATRXCICTTNPTENEGFRNF1

Paper: PMC8484875
